Paper: PMC12109124
Source: Rummagene, which extracts columns of genes from supplementary tables. Genes are given as human symbols even where the study used another organism, and not in the table's order.

Column: biomedicines-13-01265.nxml-Table_1-Unnamed_0
Genes (5): CCL2, IL10, IL13, IL7, TNF

Column: biomedicines-13-01265.nxml-Table_5-Protein_Name
Genes (9): ANXA1, ARPC4, ARPC5, COL1A1, CTSC, HNRNPK, PGM1, PTGDS, RAC1
